Paper: PMC9341504 (part 3 of 4)
Gene lists read by software from the paper's tables and supplementary files (Rummagene). Names were converted to human gene symbols, whatever the organism studied; row order is not kept.

Column: supp_gr.276192.121_Supplemental_Table_S15.xlsx.xlsx-Sheet1-Unnamed_24
Caption: Supplemental Material
Genes (1748): GSKIP, SCCPDH, CCDC50, MOCS2, TIPARP, COBL, SMURF2, NAAA, ATP6V0A4, CHCHD6, FRMD6, MAPRE3, ALPK1, MINPP1, ABI1, MAP3K14, SCYL1, LCOR, AGTPBP1, CASK, TMTC4, CHD7, NIN, SLC9A2, DCUN1D5, ARHGAP5, TBC1D1, HMCN1, DYRK2, GMDS, PPP1R18, NDUFS1, TMEM245, TFB1M, UIMC1, CMBL, MRM3, XRN1, UBAP2L, TACC2, DEPTOR, RAP1GDS1, PTPRG, BRAF, EEIG2, WDR75, DENND1A, KIDINS220, PUM1, MAP1S, GRK3, SLC67A2, SLC33A1, SLC35H1, RARS2, OXR1, HYI, ARMC8, PPFIBP1, HIVEP2, CBFA2T3, PIAS1, SIN3B, ATRX, C5, PALS1, PIKFYVE, AUH, TRAF3, DENND6A, ZNF609, UNC13B, EIF2AK4, USF3, TMEM87B, ZDHHC21, AFAP1, UBR3, CDC40, TRAF5, C1orf159, AKAP9, MED15, GINS4, BCR, PLOD2, DNM1L, KATNB1, LRBA, HIP1, BBX, MYCBP2, PKIB, PRMT7, SNW1, RRM2, TOM1L2, NUP58, MAST4, NECAB3, APC, LRIG1, NCK2, BFAR, LRRC23, ESR1, HDHD2, SNTB2, U2SURP, MLLT3, ATL2, ING5, SECISBP2L, RBKS, FAF1, ARAP2, UTP18, RAVER2, SRGAP2, FKBP15, USP48, TRAPPC10, TTC27, MAGED2, MIER1, ASAH1, TRPM7, HSF2, ACSS3, CSNK1A1, ELF2, SNAP47, CHD8, VWA8, UPF2, LEMD3, BNIP3, TBC1D2B, KIF13B, TRPS1, RIC1, ALG6, MVD, LYPD6B, UBE3D, EXT1, SLC30A7, KIZ, NLK, TRIM37, PLPP3, SMG6, CLTC, TIAL1, LAP3, MFAP1, NFKBIZ, MYO5A, HEXD, IDE, TESMIN, CAVIN4, KMT2E, NEK4, FAM174B, PPARGC1B, METTL22, DESI1, AMER1, MALRD1, FGD4, ST8SIA4, KIF21A, CACNA1H, ADAR, GYG1, CTNNAL1, TRRAP, SMG5, PLK2, TSPAN1, RAB28, SHROOM2, NAXE, ZNF638, MON2, TMED10, USP9X, TRAF6, BRINP2, LRIF1, STX5, TDRD1, RERG, KIAA0513, AOPEP, TCAF1, ARID2, PAQR3, ARHGAP17, CD99, ZNF236, TRIM24, SLC18B1, RSRC1, TSEN2, CREBRF, ZRANB2, CHD6, CBX4, ZNF462, MRTFB, LIMD1, KLF9, RAB11FIP1, WNK2, VPS8, STEAP3, NBDY, MIPOL1, URB1, ZFYVE16, TBCEL, ATM, FANCB, TKT, RBM25, FNBP4, TOP6BL, TRIO, HAUS2, STAG1, HSD17B12, FDX1, DOCK5, GARRE1, TBC1D23, GBE1, BROX, ANKRD17, BMPR1A, SIPA1L3, RNF13, PRPF31, DLG1, KIAA0753, C9orf85, ZFAND3, PRKCH, BCL2A1, KIF13A, ZBTB2, RSBN1L, ATG4B, CLASP1, SYK, SLC30A9, DCTN4, TMTC2, DCP1A, GTF2A1, ZMYND8, STXBP5, GOLGA3, PHF20L1, ANKEF1, RBM6, ZBTB17, ZBTB38, ZRANB3, CPLANE1, CCDC83, CUL5, TMPO, PHLPP2, NIPAL3, RACK1, RPRD1A, PATJ, TBC1D19, GPATCH2, MICAL3, TTC1, CD46, DCAF4, UEVLD, SLC1A2, COQ7, PTDSS1, NUF2, COG7, SLC30A5, LAMC1, TENT2, RPS6KA3, ZFHX3, WDFY1, PLXDC2, SSBP2, LHFPL2, NUMB, NRIP1, HEATR5B, PARP8, TOR1AIP2, PTPN2, WDR59, RMND1, IFT81, OSGIN2, PCNX2, MCCC2, OXSR1, TSKU, CUL1, MITF, HK2, SLC22A23, TPCN1, KRT19, YLPM1, FBXO33, MX2, NKD2, SMARCA5, CNOT12, SNX9, AHNAK, APPBP2, ACTN1, PRPF39, LCMT1, CEP162, CUEDC1, BTBD7, KMT2C, DDHD2, MLLT10, SLC25A16, MTREX, BPTF, MSH3, ARHGEF28, EPN1, MYLIP, TCTN2, SS18L1, CEP152, TXNDC11, RNF2, CCSER2, ZNF83, PTK2, PHKB, APBB2, EIPR1, PDSS2, DMXL1, SLC41A1, EPC1, MBOAT7, MAPK8, ESCO1, SNX24, DGKH, TTF1, UAP1, REV3L, ZZEF1, PKD2, PEX13, MCM8, MYH10, CHFR, SSU72, SYNE2, SOS1, VIRMA, C20orf96, BLTP2, PCID2, SMC6, IFITM10, RO60, NOL12, TRAPPC9, STK4, MTA1, CCNB1IP1, SDK1, SPRED2, PPA2, BLOC1S6, HNRNPA2B1, SIAE, IPO5, RRAGC, CEP43, COX15, COL18A1, SECISBP2, PRICKLE1, DOCK10, KLHL12, QRSL1, SLC25A36, ERI3, INPP1, CEP89, NCK1, GATB, GTPBP2, LGR4, HDGFL3, USP37, AKAP8, CEP83, IGSF3, KIAA1671, CEP70, SAMM50, TLR2, KDM5C, HM13, SLC35E3, RANBP2, CCDC174, VPS11, SHLD2, DIAPH3, XPO4, BTBD9, BLZF1, PFKM, AHR, POLB, TBC1D5, RBBP8, FBXO42, AKAP13, PRKCE, ASAP1, CSAD, RPAP3, PFDN1, MTARC2, HERPUD2, VPS13C, CLMN, ANKRD28, RASA2, NAA60, SRD5A1, AHCTF1, VPS33A, ANKRD13C, KYAT3, PPP1R12B, PITHD1, RB1CC1, SIRAL1, B4GALT2, ITPR1, PIK3C3, CLCC1, ELF1, ASCC3, GRPEL2, RPRD1B, RALGAPB, WDFY3, ZNF394, ADCY9, NEMF, ARHGAP20, PITPNC1, LRP8, CETN3, PSMG2, NOMO2, SLC30A6, ZNF219, KCTD9, TUBB6, CELSR1, TMEM164, DEPDC1B, IMMP2L, PYGL, SLC11A2, PTPRN2, PIK3CA, RFXAP, BMPR1B, DHRS11, PLPP5, IFIH1, VPS41, SH2D4A, TRAM2, FZD6, NRF1, CAMK2D, ZNF408, RTTN, ZNF516, IFT22, INPP5A, FBXL17, SMC1A, NSD2, ZFP14, THBS1, ZFYVE1, NUP93, SORT1, SMURF1, IFT80, CDC27, POLR3B, GOLGA4, PPIF, GDAP2, PIGL, UGGT2, THRB, PSMA1, PPP1R13B, OTUD3, DISP1, ZNRF3, XPR1, HS2ST1, VPS35, SYNJ1, AP3S1, NCOA1, SLX4IP, OFD1, GRHL1, PAK1, AP3M1, TMC7, GOLIM4, R3HDM1, HYCC2, ZNF407, STK39, RNGTT, LYPLAL1, ATR, PEX14, RAB21, PPP1R13L, RAB9A, USP40, GPSM2, EEF1AKMT2, RABGEF1, NFE2L2, ELMO2, TMCO4, PXK, CHAF1A, PDZRN3, CXorf38, UBE2G1, DIP2B, POGK, CDC16, PHF20, PUS7L, ADAMTS19, ARID4B, AIG1, HEXA, LYST, DCUN1D4, HP1BP3, GFOD1, SDHA, DAG1, WHRN, MEAK7, ZNF69, TTC32, CLOCK, ZDHHC5, MDN1, HERC2, ARFGEF1, WDFY4, CLDN12, ARFGEF2, NDUFA1, MECOM, MZT1, MON1B, PBX1, SLC25A19, GABPB1, RBM41, BLM, ZNF726, CEP68, DYM, CHSY1, NGEF, TRIP12, RNF144B, PCF11, ADCK1, ERCC6L2, ZFX, RPSA2, CEP135, ST7, TASP1, PLIN5, DMWD, OSCP1, KANSL1L, ARHGAP10, HIVEP3, NFYA, DYNC1LI1, UPF3A, ABLIM1, MTMR9, BABAM2, DDX11, ADCY5, NBEA, SNX27, ANKLE2, TTC9C, PLEKHA5, ZNF85, PARM1, SMG9, CACNG4, OPA1, INIP, EHHADH, MED7, PKN1, ADGRA3, CUL3, CASP8AP2, DDX31, PACSIN2, ZNF398, SEMA3E, RBL1, HDDC2, POLE, FURIN, PLAGL2, SMAD4, GNPTAB, KDSR, CRLS1, NUP98, DCP1B, EPB41, LINS1, MAP3K11, ARHGAP11A, CRADD, EHBP1, MIX23, KCTD1, SYDE2, CADM1, ERBB4, NMT1, TCF12, GLI3, UTRN, CLIP1, MET, SHTN1, RUBCN, DBF4, CDS2, STIL, SELENOS, PDS5A, PPP1R9B, DTNB, SH3RF1, LRP6, FEM1C, SCMH1, RELCH, PEX2, CDK19, REEP3, TPRKB, BAG4, NEBL, MRPS11, MTA3, PSMD14, TSC22D3, FXR1, ZNF606, SMYD3, NPAT, SH3BGRL2, DMXL2, AMOT, DEAF1, SEC24B, NARS2, MEIS1, CFAP44, DAZAP1, GGNBP2, FBXO36, GON4L, NOTCH1, FOXP1, VAMP3, NPTN, ATXN10, SF3B2, RET, TBK1, INPP5F, EIF2B4, PSD3, LRIG2, FIGN, BRD10, ZNF433, ULK2, UPF3B, MINDY3, STIM1, TDRD3, WASHC4, AFDN, WDR48, HBS1L, DDX27, ITCH, ANKS1A, NUAK2, ARPC3, ARID4A, EXOC1, FAM120B, CDC34, MSI2, FANCI, ZMYM2, SULF1, LSM6, MAGI1, TJP2, FUT9, PDE7A, QTMAN, CBY1, PDE9A, ZNF337, CHD2, AMBRA1, CFDP1, PPP1R12A, ARL8B, HAUS6, RABL6, AGAP1, EXOSC8, CHORDC1, BRWD1, TMA16, RALGAPA2, UROS, GALNT3, ZNF25, GEMIN7, PCNX1, MACF1, JPH1, TMEM68, ICE1, PDHX, ETHE1, TEX10, HACD1, PRPSAP2, IGDCC3, GNA14, HOMER1, GLB1L2, DHX36, CD2AP, DCAKD, GAB1, JADE3, PTPRK, PARP6, DIPK2A, ZNF93, USP34, MPHOSPH10, KATNBL1, PPIP5K2, AACS, STT3B, MINDY2, MRPS28, WASL, EIF2A, GPR39, EPN2, WSB2, SPATA13, NFATC2, PDE4D, MITD1, GTF2E1, UBAP2, COL5A1, CCDC90B, MYH14, SMAGP, ACBD6, TFAP2A, SUMF2, CAMKMT, KIF18A, VKORC1L1, BRINP3, SLC44A1, APOOL, NCEH1, WAPL, ELMOD2, STK3, ARHGEF12, PLCB1, PLCB4, KNTC1, FNBP1, POMT1, GPHN, MOB3A, SRPK2, CENPL, SHB, DONSON, CNTRL, ZCCHC2, ONECUT2, MYSM1, PYM1, WWC3, ZNF451, MACC1, VPS54, KIAA0232, FSD1L, SMAP2, JAK2, NUP188, WNK1, RAPH1, ZFYVE26, MYO9A, CEP128, ARL5A, RIPK4, CHST12, TOPBP1, TFDP2, CAPZA2, SLC6A14, TRAK1, PHIP, GUCY1A2, KLHL28, TNRC6A, ARHGAP44, ERCC8, PISD, ZNF429, ZSCAN9, CMIP, MAP2K4, SKI, C2CD3, WIPF2, ALG13, HAPSTR1, VPS13A, HNRNPA3, DDX10, SCAPER, SFXN1, RNF24, PCTP, SLC2A10, KIAA1549, NEK7, OSBPL7, GALNT2, TOP2A, WWC2, GNL2, EIF2AK3, TRMT1, ADD1, POLH, BCOR, CNOT4, TANC1, PARD3, TCF7L2, CCDC14, SVIL, ZNF280D, POLR1B, MTCL2, HEBP1, AADAT, SEC24D, SGSM2, ZNF34, SESTD1, NKAP, AGL, SPAG1, FMNL2, TRIP4, ORC3, AP3B1, ZMYM4, INTS15, RELA, PCMTD1, BRIP1, MAPK9, GOLGA1, NFIA, PRKCI, PPM1H, ZNF274, OSBP, PRR11, UBR4, KIF14, USP6NL, UBE2Q2, REPS1, SYPL1, SLC37A3, ROBO1, VPS13D, HIPK3, MED22, PKIG, BECN1, EMB, TUSC3, NFKB1, ING2, SRR, STARD13, ANP32A, LIN52, TAF2, PIAS2, EXOC4, TAF1B, CDON, POLE2, ZFYVE27, PIK3R3, SNX13, PRKDC, FOCAD, MACROD2, ZNF714, PLEKHA6, ERH, SLC12A4, PHC2, ELOVL7, SS18, NUP205, GTPBP10, TTC17, LPP, RASA1, LRRFIP2, ABCA5, FGFR1, LRRFIP1, USP24, GNA12, DCUN1D1, OTUD7B, ATP9B, CFAP36, BLTP3B, ADAM10, SRGAP1, SP110, MTERF2, LRPPRC, EZH2, KIAA0040, RBBP5, UBA6, MATR3, ZC2HC1A, NEDD4L, ITFG1, EFNA5, DNAJC1, SFMBT2, FOXN2, ETF1, MCF2L, CEBPZ, SCD5, VPS13B, C17orf67, MTMR3, RBM33, IPO8, SLC39A10, SHQ1, REPS2, ANXA4, TRIM23, GTF2H1, RABGAP1, ATP11A, WASF1, TNFAIP8, FANCD2, GLMN, SETD7, GOLGA5, MICU1, KSR2, RREB1, LRCH1, KATNIP, MTHFD1L, FOXJ3, GAPVD1, NCOA6, CDR2L, NUP160, RAPGEF1, CYTH3, ZNF587B, RABGAP1L, RBL2, EXOC6, SPECC1, LRP1B, OSBPL1A, MCM3AP, ACOT13, BMP7, SETBP1, MYOF, FLVCR2, TPM3, NEK1, METTL2B, NUB1, ZC3H8, GNG12, BNIP3L, MYEF2, SPAST, NSD1, BCLAF3, EDEM1, ANKRD50, RNF157, MAPK6, PDCD11, CLBA1, DNASE1L1, BAZ2B, TRIM16, NCAM2, SLTM, SLC35D2, METTL15, LARP1, MGAT4A, CLPB, VTI1A, CNST, NTN1, TDP1, SARNP, UBE3A, PDE8A, MED30, MYO5B, PACS2, NUCB1, CDK13, KANSL1, STX3, HSD17B8, RASAL2, HSD17B4, CNOT7, GPATCH8, NF1, PHKA1, ZBED4, NPC1, FANCL, ILKAP, RRAS2, NOP58, CLK2, SYT10, ZNF33B, GIN1, CTNS, NDFIP1, GLCCI1, TBC1D12, CKAP2, MRPL58, ISCA1, MED26, OSTC, BAZ1A, GPBP1L1, RAI1, CREB3L2, STK38L, TNRC6C, SLMAP, FNBP1L, SLC36A1, DPY19L3, TXNDC9, SMARCC2, UVRAG, PCBD2, WWTR1, NCOR2, LRP11, HEATR1, CPQ, NUS1, SEC22C, PRDM4, SIDT1, HEATR5A, ZSWIM6, ANKRD12, APOLD1, TRERF1, PRAG1, OXCT1, TMEM117, HIVEP1, TSLIG1, TMEM260, BLTP1, UGP2, MTUS1, ITPR2, TRIM33, FCHO2, CROT, SMCHD1, GLRX3, EEFSEC, MAP4K3, PRR14L, NUDT12, CPT1A, TNFRSF1A, DUSP16, SDE2, ACACA, BCL9, TNKS, PREX1, PRDM5, ZSWIM9, MNAT1, FERRY3, SLC35A3, FBXW8, RYK, POFUT3, THAP6, MARK3, SNAPC3, ZNF639, BSDC1, ATG7, PLD1, TBC1D9, INTS6, CTDSPL2, HSPH1, UTP25, CCNB2, NPEPPS, ESYT2, PCGF5, RBM47, WBP4, TDG, MCM7, SSR3, ATXN1, NCOA2, SULF2, MARK4, RXYLT1, SLC9D1, CHAF1B, ROCK1, ERBIN, TAF15, SLC39A8, HTATIP2, AFG2A, STAU2, TTLL5, SREK1, SHOC2, BCAS1, AHCYL2, ZC3H3, PROSER3, TRAF7, GPD2, NRCAM, ANAPC4, SBF2, GLS, KCTD5, THOC2, GRIP1, ZNF738, PXYLP1, ATP8A1, POLR1D, RUNX1, CRYZ, ZNF644, PARD3B, SPAG9, OGT, LTV1, UBE4A, DNAAF9, SLC4A7, FNDC3B, PPP3CA, ZNF202, TMLHE, DMPK, ATG14, ARHGEF17, INPP4B, EIF3D, TYW1B, ARHGAP32, ANKIB1, RRM2B, DENND5A, TSC1, HINT2, NVL, C14orf132, FBXO34, RBMS1, GUCY1A1, NKTR, ARNT2, UTP20, RBM28, MVB12A, RERE, PRIM2, PRPF40A, COQ2, MRE11, CABIN1, ANK3, EXD3, SP140L, DZIP3, SOS2, PITRM1, CEP78, CAMTA1, TUBGCP3, ARID5B, YTHDC1, CADPS2, OXNAD1, HCFC2, YY1AP1, RILPL1, TMEM179B, CARMIL1, LRRC1, CLEC16A, MCM9, PPP1R9A, BCAS2, LRP12, LARP4, CEP95, SESN1, ZFYVE28, SGPL1, PAFAH1B1, RTCA, EMSY, OSBPL8, SLC41A3, EYA3, CDC25C, SLC24A3, ZNF652, ZNF397, ABCC1, RAB30, CMSS1, MAN1A2, PAK2, FIG4, UCHL5, EIF3K, ZNF160, ATG2B, FUBP3, TRIP11, TRAF2, TMEM65, DHX29, SSX2IP, EVI5, TTC21B, CDKAL1, LRSAM1, OAS3, RAB12, FAABTP, MCEE, TIAM1, ZNF732, EPHA4, RSF1, AGO3, LHFPL6, VPS39, MIMS1, ARHGEF7, UBE2J1, SGF29, SIK3, VCL, CWC27, GGT7, ALDH3B1, FGFR1OP2, DDAH1, GKAP1, PHTF2, GFPT1, SCAF4, BKGD, DR1, C15orf61, POLA1, HECTD4, PARP1, NIPSNAP1, MYO1D, CDC73, TLK1, LONRF1, TASOR, FBXO11, KIF1B, KAT6B, IREB2, UTP4, ZRSR2, HLCS, OSBPL10, ASXL2, RAPGEF6, UBA3, TMEM229B, RNF220, DHX34, RNF138, NR6A1, DYRK1A, PAXIP1, BANK1, ZNHIT6, PTPN4, PIGN, NOLC1, PTPRJ, EFR3A, SCFD2, SMG1, NUP214, MLX, ZC3H15, TRMT11, AP1S2, VPS33B, UTP14A, ATP6V0A2, EIF4G3, STK32C, PPP3CB, COP1, EPCAM, MBTD1, SETDB1, ASMTL, MORC3, UQCRC2, NCBP3, ATXN7L1, NUP42, MRPL27, RHOBTB3, DCTD, PREP, PTPN12, SMARCA2, DBT, KIF16B, SEMA4D, SDHAF4, TMEM106B, EPB41L4A, ERGIC2, ATP2C2, STAMBP, CLCN3, ASTN2, CSNK2A2, TNKS2, C22orf39, NUP88, FGD3, BEND3, IFT88, CYB5R4, TARP, NUP210L, SREK1IP1, AKAP10, IGF1R, EEF1AKMT1, MBIP, ACOT8, SCAF11, RHBDD1, COG4, RGS3, ZNF44, GPC6, FAM168A, AGGF1, SYVN1, GEMIN8, NSD3, USP25, RPS29, SWAP70, SPTSSA, DPM1, DTL, ATRN, MBNL2, TULP4, TBC1D31, TCTN1, USP49, RCOR3, CLASP2, PKN2, CRTC3, DNMBP, PPP2R5C, AGTRAP, FMN1, RPS6KA5, HS6ST3, CEP85, PI4K2B, FBXO38, CNNM2, RPL3, ITSN2, TARS3, RESF1, SPRED1, TRAPPC12, CBX5, SEMA4B, TRIM45, MINK1, DPY19L1, HIBCH, ENTPD4, NELFB, PARVA, KCTD18, CENPH, FAM13B, HADHA, AMOTL1, SLC38A10, STIM2, ATP2C1, RIOK1, ACAP2, TNRC6B, CAB39, HERC1, SATB2, WWOX, COG3, SGPP1, ZNF254, ICE2, MAGI3, SNX29, MEF2A, DNAJC21, EPB41L5, UBLCP1, PHF14, DHX57, RAF1, ANKMY2, WASHC5, CCDC91, MPP7, FOXN3, PITPNM2, UCK2, ZNF681, LRRC8D, PARD6B, PNPLA8, CHD1, VPS50, PCDH9, TTC8, SGMS1, PDCD4, PRKACB, NGLY1, WDR12, SH3RF2, STXBP3, THSD4, ENOSF1, ARMH3, ELAVL1, CHCHD3, GTF2F2, TEAD1, RHOU, POLK, CAPN9, ARHGAP27, AGK, MZT2A, DIDO1, POLR3C, SCP2, KDM4C, CIT, ATG10, MYO10, MRPL39, KCNK6, MAST2, TTC3, PTPN14, TGFBR1, PSMB1, NMD3, NUDCD1, SSH2, HTT, CDCA7L, PSTPIP2, MRTFA, ARL15, ANXA2, TPM1, SLC10A7, BIN3, SEC22A, RBMX, KDM3A, ZNF277, CYTH1, SPATS2L, BICD1, TBC1D20, UBE2G2, ADK, KLC1, LMO7, ORAI1, CEPT1, RPSA, AHI1, PPHLN1, MCMBP, ABRAXAS2, RPTOR, MOSMO, MANBA, NNT, CRIM1, ZNF596, YTHDC2, PJA2, AEBP2, FBXL3, HELLS, CYRIB, S1PR3, HMG20A, PEX1, MAP2K5, UACA, FLOT1, ARHGEF26, PPP2R2A, LMBR1, ZNF678, PTPRE, MAP3K9, PPP1CB, TET2, IDI1, NDUFAF2, ARHGEF9, CALM3, IGF2R, FNIP1, TATDN2, ZHX2, ATF6, ZBTB10, DRC4, SIPA1L1, FAM174A, QSER1, RASEF, FMNL3, FARS2, ZBED11, NOS1AP, BIRC6, TGFB1, DOCK7, CDK7, SFXN5, TNS3, RANBP17, EIF4E2, ABLIM2, TRIM2, IKZF2, UBE4B, EIF2AK1, LMTK2, UBR2, OTUD6B, GUF1, PARPBP, MRPL43, DHX32, MAP7, USP42, RAD51AP1, CENPO, ZHX3, MICALL2, PEAK1, PRKAR2A, CAMK1D, VSIG10, ESRP1, RORA, NHSL1, PCCA, PHC3, ATP8B2, SLC35E1, RFX3, TUT7, LARS2, MAD1L1, PKP2, DENND4A, PTPN21, CDC42BPG, TBCK, RBPJ, ROCK2, PPFIBP2, STX12, RABEP1, GSTCD, LARGE1, SRP54, PDXDC1, LTBP1, CDC42BPA, BMAL2, SYF2, NMNAT1, ZNF345, RCAN1, MBOAT2

Column: supp_gr.276192.121_Supplemental_Table_S3.xlsx.xlsx-Sheet1-Unnamed_24
Caption: Supplemental Material
Genes (355): ZFR, ITPR2, PTGFRN, SH3BGRL, PARD6B, WDR59, ELAVL1, ZNF318, BCAT2, STRN3, ZNF148, PRKAR1A, SLC22A5, TMOD3, SPOPL, CPSF6, PSMB1, FOCAD, NISCH, LRP8, SAMD4B, CEP68, ZNF146, NPEPPS, PRPSAP1, MAST4, PRKDC, RPS5, LDLRAD3, ATP8A1, TMED10, GPC6, NAA35, ING5, CAP2, KIAA0040, COQ2, POM121, NDUFA10, PBX1, SULF2, MBNL1, ITGB6, EMP2, NBDY, COMMD10, NAA25, UQCC2, LTA4H, SLC7A1, SLC12A8, FAM120B, ARPC5, NAP1L1, RPSA, CFDP1, ATL3, SREBF1, PPM1L, CRY2, U2AF1, DAP, LAMTOR4, PCSK7, FHIP1B, KCNN4, GLOD4, SLC35A3, SSRP1, NADSYN1, RERE, UBAP2L, PIK3R4, CAPZB, SLC4A7, PSMD13, ARHGAP10, TTC39C, RMND1, PFDN4, MRPL3, TERF2, CALM2, MED13L, ELOC, ESR1, APPBP2, CELSR1, LARP1, EIF2D, DAP3, PPP6R3, SCD, UCHL5, SMARCC1, UBE2T, NAGLU, PAPSS2, ARFGAP3, GPD2, GLB1, FBXW8, BHLHE40, FURIN, CAST, PMM2, GALNT3, TAOK1, PPIA, CUX1, CHLSN, HDAC7, ZNF346, PLOD2, MTDH, CBX5, ONECUT2, CSRP1, EIF4G1, PPP1R12A, ADGRA3, RBMX, LRP11, GNB1, PMEPA1, WARS2, MGAT1, BAIAP2, DHRS12, NMT1, CDH1, LRPPRC, RPL11, ERLEC1, ABCC1, IGSF3, PCK2, PPA2, CD164, PFKFB2, EXOSC7, IPO9, AMMECR1, RAB31, ARHGEF28, UBE2D3, ARPC1A, PCMTD1, HADH, GLS, PPIF, CD47, CISD1, APBB2, HNRNPL, PRR3, LARGE1, GNL3L, GTF2H3, PARP4, RSU1, ATM, CHPT1, CAND1, CLCN3, NDUFB4, ATP6V1G1, RPL34, EPS8, EEF2K, CUL4A, SUMF2, SLC25A24, VRK3, RPN2, NFIA, ZNF609, LMNB1, RPL7L1, RABGAP1, LANCL2, INPP5A, DIP2B, ASRGL1, PCBD1, GCN1, DMWD, MREG, ELP1, FAM120A, SREK1IP1, CCNY, SLC37A1, EIF4G3, PPP3CA, UQCRC2, KRT80, GRHL2, CGN, CCNL1, PPP5C, LRP1B, MACROH2A1, GSE1, FAM162A, DELE1, KYNU, MCM3, EIF4EBP2, FAM91A1, PSMA1, MZT2A, MYOF, DDX1, RPL22L1, RPS18, INPP4B, ENSA, TBC1D9, SMARCB1, NDOR1, MTCH2, ACTN1, ABCC5, CD44, PERP, UBA1, IDH1, GALNT2, FDPS, CSTF3, RPS24, BOD1L1, MTHFD1, ASPH, PHGDH, DGUOK, TMEM164, CDK4, ATP5F1C, TXNDC9, NPNT, CNOT12, POLR3C, MNT, PRMT2, COMT, SRRM2, MACROD1, H2AZ1, PPP1R13L, PLA2G12A, ZC3HAV1, XRN2, HSPD1, MBOAT7, AKR1C1, SELENOO, SORT1, PML, SLC1A5, TP53BP1, PPIB, NUP88, CLASP2, CLSTN1, RPS6KA3, ACTN4, PSMA5, POMGNT1, NARF, SNRPA1, ADAMTS19, ZSWIM6, NOM1, SEMA4D, PALLD, HLTF, TRIQK, ATXN7, MANSC1, PSMF1, CEP15, NFIB, SCNN1A, MATR3, ANXA4, TRPS1, MBD1, SDC4, PLS1, SF3B1, TIMP3, RPL32, RPRD1A, BMP7, ARID5B, CPT1A, NMRAL1, CASC3, TAF15, SYMPK, COX6C, ASH1L, DNAJB6, PDLIM5, PUM2, SEC23A, MAP4K5, PRKCA, YWHAZ, PLEKHA7, UBE2K, PWWP2A, SEMA3C, DEK, TP53, CCDC6, HACD3, ANXA2, KDELR2, RPS17, CMIP, BLOC1S2, FBRSL1, NAA40, RAD23B, CCT4, GAPVD1, SFXN1, ESRP1, MYH9, AGO2, CSDE1, SMS, HNRNPC, UBE3C, MRPL45, ERGIC2, KRTCAP3, DNAJC3, ANKRD16, EEF1A1, TRIM16, SNTB2, CFLAR, C16orf46, OGDH, SEC24C, CYSTM1, SEC61B, RAF1, XRCC5, EPN2, SLC16A1

Column: supp_gr.276192.121_Supplemental_Table_S5.xlsx.xlsx-Sheet1-Unnamed_24
Caption: Supplemental Material
Genes (906): VPS26B, MYO10, GOLIM4, MTRES1, PPP1CC, THRA, PFKP, SIPA1L3, CUL3, ZNF875, BIRC6, DPY19L4, BECN1, ZNF81, DMWD, UBE2G2, ALMS1, CSPP1, RIMOC1, NDST1, SLC4A8, FKBP15, ESD, NOC2L, DNAJC5, PLPP5, DGKH, TTLL5, LMAN2, DYNLT2B, SGMS1, DDX31, ZNF616, SLMAP, IPO5, COX17, PAK2, VPS13D, RPS19, RSF1, NOM1, STX3, DIP2B, AKT1S1, ARL5A, CHAMP1, ACACA, RPRD2, C2CD2, BCAS2, FKBP9, RUNX1, ZNF587, EXOC3, PHC3, LRPPRC, TP53, USP12, TASOR, SNRPB, ABR, CSTF3, CENPN, USP31, CBX5, INTS4, TNRC6C, GAR1, NFATC2IP, SIN3B, TMEM181, OAS3, FBXL18, LSR, SRP19, ARL6IP1, ERBB4, FUBP3, CELSR1, PMM2, MED13, LANCL2, CEP63, UBN2, TLK1, STX2, ATIC, CCSER2, ADK, CLINT1, GRAMD1A, NFX1, VRK2, PATZ1, XRN2, ORC3, TOX4, SPAG9, HSPA9, HAPSTR1, PPP2R2A, SEC61B, METTL3, SUCO, TRPM4, SLC25A51, FOXA1, SNAPC5, FADD, NBPF1, SLC25A42, TOP2A, TERF2, RPAP3, RASA1, BLVRA, MIER2, DIDO1, TRNT1, CHLSN, PARD6G, GAPVD1, FAM120A, TRAPPC6B, SLC35D2, RNF168, PRKAR1B, LMBRD2, CLEC16A, GPBP1, SSH2, HDAC11, ZNF43, RBBP6, KIAA0513, USP32, INPP5A, LRP8, KMT2A, LRRC1, RFX7, BRIP1, PPP3CA, TOM1L1, TASP1, ZNF250, UVSSA, MCM3AP, NAA60, TROAP, EIF3B, SNX5, ARID5B, UTRN, DHX15, ESR1, PSMD6, DHRS4L2, ESPN, COG3, NAP1L1, NOP53, OXR1, MAPK1IP1L, ZNF519, ARID4B, CHCHD3, HUWE1, AOPEP, SMG6, MBNL1, LTV1, DDB2, ZNF254, TIMM22, WNK2, TEX2, PXDN, RAP1A, JDP2, SEC24C, VAV3, BTAF1, FAM241A, TARDBP, BET1L, RPS6KB1, SEPTIN11, GOSR2, PRRC2C, RIPK1, FAM120AOS, ARHGAP5, CRBN, SLC12A4, PPP2R5C, C6orf62, RASA3, CHST15, CREB1, MPHOSPH10, ZMYM1, ARFGEF2, LDLRAD4, PIK3R3, FLAD1, TXNRD1, MRPL58, SMAD2, TANC1, DPM1, TINCR, ASCC3, RBM27, TXNRD2, ANKLE2, DOP1B, IVNS1ABP, PCF11, ZSWIM9, PITPNB, MOSMO, APBB2, CBX2, ZNF517, FNBP4, FAM91A1, UFL1, PSMD5, MNT, PLEKHA5, OLFM1, SPOPL, HECTD4, AGO2, HMBS, FANCB, PARD3, RAD21, ZNF680, CCDC77, GALNT10, ACOT9, UQCC2, ACOX3, CAMSAP2, GREB1, SPAG7, HSBP1L1, MFAP1, ZBTB38, TMEM164, PARK7, FAM217B, METAP2, TRAPPC9, FBXO11, BRWD1, ARHGEF7, NT5C2, VPS26A, OSGIN2, ABCB8, LRRFIP2, ICE2, MECOM, RUFY1, RTF1, KIF14, BCAS3, ABCA3, SMG7, BSPRY, NBPF15, LRP6, IFT54, TMPO, ZNF451, SIPA1L1, PFDN4, GPR160, ZNF263, ZNF350, KICS2, NSMCE4A, HM13, DDX5, WTAP, TRAPPC10, SMC6, TMC4, NDUFAF2, KIAA1958, ERBB3, SETD5, NDUFA6, ZNF264, STAU1, SLF2, ZNF100, MAK16, TMEM182, AGAP1, GSE1, STAG1, ATG7, ZNF490, UQCRC2, AACS, POLG2, DEAF1, HEBP1, EXOSC4, SLC25A37, OCIAD1, UBAP2, ANKRD12, COX6C, BANP, MBOAT7, GLI3, EEF1D, HNRNPAB, ELAC2, DENND1A, OPA1, TBL1XR1, SLX9, GUCY1A1, NUCKS1, ARHGAP10, PRTG, NUDT19, DICER1, GTF2H2, HLA-A, SYCP2, HS1BP3, KRIT1, NASP, MDH2, YWHAZ, CMSS1, JAK2, EIF5, NOTCH2, GAREM1, CCDC97, ZNF251, SMARCA5, TAF1, BHLHE40, FAM168A, HADHA, TMEM268, UBXN4, TM9SF1, KCTD21, CYSTM1, ASH1L, GMPR2, PPP6R3, RAI1, FUT9, DELE1, POC5, MINDY3, IPO8, UQCRH, WRAP73, HIPK3, CDC45, ENAH, ANKRD40, TAX1BP1, RHOBTB3, RSBN1L, STIP1, ANKRD11, LRRC27, ZFC3H1, STK3, TK1, BUB1, PRKX, ZMIZ1, ATP2C2, BTBD7, SEMA4C, RAB6A, CFLAR, STXBP5, PHF20, NAMPT, FDFT1, STAU2, SREBF1, MSL1, KLC1, C1orf56, CDC73, DGCR8, ADH5, NDST2, PRPF31, KCTD1, GOLGA4, SMYD4, ASMTL, CD46, IGF2R, LEMD3, WWOX, STIL, KIAA0232, SUB1, FAM120B, THUMPD3, AKAP13, RET, EIF4E2, CHPT1, MAPK8IP3, TBC1D31, STK39, PPAT, YY1AP1, SCAF11, MOSPD1, BDH1, KMT5B, PVR, GOLGA2, KMT2E, ZNF704, GART, TSPAN14, SRRM2, ATXN7L1, WSB2, ANKS6, SLC35H1, ARMCX6, ZNF527, HDDC2, POLR3C, ZNF92, SEMA3C, HNRNPA2B1, PTCD3, EIF2B1, HOMEZ, DHFR2, PPA2, BMPR1B, PCIF1, PDCD2, B9D2, CAPZA1, KIAA0586, SEC63, S100A10, BAZ2B, TXNDC9, MAST4, SSX2IP, SIN3A, CCDC88C, ECHDC1, GLRX3, CILK1, WDR45B, THEM6, EPC2, RFC3, NBEA, SKIL, OGDH, USP20, TADA2B, FBXO34, MYEF2, NDUFV2, MREG, DRC4, NDUFS7, ZNF573, IMMT, RPL32, ZFYVE26, TRIM33, PSME4, OSTC, ALPK1, DNAJC4, PAPOLA, UROS, EHMT1, PDSS2, ERH, MTIF2, CMBL, EIF3E, RPS18, RYK, ARHGAP17, SLC10A7, PRKACB, WDR43, PPP1R11, RPL30, ZRANB3, FKRP, NOL6, IFT140, SLC25A33, CAMTA1, SYDE2, NELFA, USP14, MAD1L1, OGFOD2, NAAA, TOR1AIP2, RARS1, AK7, ZC3HAV1, KIAA1217, TRA2B, ING5, CTDSP1, SENP2, MYO5A, CEP68, CHTOP, KCMF1, PNPLA8, RAP1GAP, SRSF5, CBS, ALDH4A1, SMARCA4, PANK1, KIFC1, DPP3, ZNF93, SYTL2, CAPN15, EXOSC3, GLYR1, CTNNAL1, IGSF3, ZNF746, SRSF10, AFG3L2, TBC1D23, ABCC5, NGLY1, NAE1, KDM3A, ZNF146, NUP205, LARS1, BLTP1, HNRNPL, ATP6V0A2, CCT2, PLEKHG6, CDCA4, NUDC, CTNNA1, CHMP4B, FOXK2, VAMP3, MED4, FOXK1, ZNF33A, RAF1, OBSL1, DRAM1, GOLGA5, PPM1G, LRIF1, VRK1, CMIP, MLXIP, PSMA5, CCDC61, ACBD6, ST3GAL4, ZNF33B, CRTC3, DSP, SLC12A9, NIN, PGAM1, IQSEC1, TRAPPC12, OSBPL10, ZBED4, SLC7A2, DEF8, NOTCH3, TLE1, RING1, KIF13A, ZMYM6, EPS8L1, RNF220, PYGL, TBC1D16, TDP2, TRIOBP, PPM1L, PARN, SOS1, PHIP, MYL12A, CCNL2, HEATR5A, NOAZFP, ANAPC5, PACS2, FNIP1, FNBP1, NCBP3, SERP1, SETD1B, HS2ST1, AVEN, TCAIM, NUDCD3, NHSL3, INTS11, HNRNPA3, RAB11FIP3, PCNX2, SMDT1, ZNF257, AFF4, TMEM248, CREBBP, PDE4DIP, RO60, ZSWIM5, UBE2V2, AGAP3, CPSF6, BBX, ARHGEF10L, RPTOR, PXMP2, TWSG1, TMED10, STXBP3, OBI1, PLCB4, MPRIP, MPHOSPH8, ATP2A3, VRK3, MRTFB, SQSTM1, BCL10, CSDE1, CHD3, ZNF429, NAP1L4, STXBP4, PRMT2, WDR4, CFAP206, TSKU, MECP2, MYO1B, GTSE1, SMARCC2, UMAD1, CIAO1, DYNC2I1, ADAMTS19, NUP42, GTF2H1, ACTN4, ATP5MJ, GABBR1, FRMD8, PAWR, SCAI, SULF2, ZNF791, IFT74, BACE2, GRK6, DNAAF9, PTGR2, SPDL1, SCRIB, LRP5, DDX3X, STK40, PUS1, TAOK1, RPL4, KAT7, WAC, NDC80, TBCA, SCD, STOX2, ADARB1, REV3L, EML1, PATJ, NKIRAS1, EGLN3, DNAJB14, JMJD1C, EIF4B, TUBD1, SLC39A1, CIRSR, SAXO6, GOLT1A, ZNF714, CENPF, PTPN9, NT5M, LOXL2, AATF, CHEK2, CSNK1A1, POLE2, KLHL18, GLB1, PCYT1A, ZNF138, LYPD1, PNISR, EEIG1, BLTP2, ZNF197, NLK, ST8SIA4, CDC42BPB, ZCCHC2, METTL2B, ZNF726, RBM4, POM121C, KRT19, ATRX, NOP58, MED31, KCNK15, FOXP1, GSR, RER1, SF3B2, C16orf46, RC3H2, ANKIB1, ATP6V1C1, FUBP1, CHAF1A, FBXO3, CBR3, CCT4, WDR48, ERCC1, RFWD3, TLK2, METTL2A, LRRC41, SHTN1, TOP3A, CHD2, NRF1, BLOC1S6, PRDM2, UHRF1, SFSWAP, PHF20L1, TSR1, PREX1, GAK, DOCK1, NOMO1, ARVCF, DPY19L3, ZSCAN9, ZFYVE19, RPUSD2, CTNNB1, MCL1, VPS13B, YTHDC1, MARCHF6, WDR70, SEC16A, SLC25A24, CWC27, PCSK6, PXYLP1, SYT12, USP6NL, NCOA7, KNDC1, SLC30A6, AMMECR1, NECTIN2, FBRSL1, ATAD2, FGFR1OP2, SH3BP4, SRD5A1, UBE2B, TNFRSF1A, NR2F2, COG4, MARVELD3, PRR11, PPP2R5A, ADGRL2, DTNA, ATOX1, ARHGEF17, CNDP2, LATS2, SLC38A10, WDR41, CASK, MASTL, ZNF83, AHNAK, SLC16A14, ARIH2, ATF7, HOOK2, SEC24A, SLC4A7, ASXL1, DNAJC21, CUX1, RGL2, GRHL2, MTDH, BCLAF1, MEAK7, SMG1, BLOC1S2, RABGAP1, UBXN2B, EXOC1, BICD1, RIN2, SERPINB9, INCENP, BPTF, ZBTB11, HNRNPC, PPP4R3B, C17orf67, AXIN1, INPP4B, SNX14, CBFA2T3, SMARCE1, LAMA5, NCOA3, COBL, SDCCAG8, LACTB, RNF123, MTCL2, STIM2, NOL7, THEM4, USB1, AGGF1, KDM5B, NPNT, VWA8, GSPT1, GOLT1B, PTPRK, ANXA11, SLC39A9, SETDB1, RPSA2, SULT2B1, ATXN7, PYM1, UBE2D2, UNK, C22orf39, PTK2, ARPC5, RAB3GAP1, WDR62, OTUD6B, ARHGAP11A, CLSPN, FAM234A, NF1, EXOC6
